Paper: PMC6639203
Gene lists read by software from the paper's tables and supplementary files (Rummagene). Names were converted to human gene symbols, whatever the organism studied; row order is not kept.

Column: crt-2018-405.nxml--Gene_name
Caption: PIK3R5, there was a significant difference in patients’ initial chemoresponse (p=0.030; odds ratio, 1.845) (**Table 2**)  Correlation of selected gene expression and initial chemotherapy response in TCGA dataSAP25HighLowHLA-DPA1AKT3PIK3R5
Genes (6): POLR2A, TMEM205, CCDC159, INTS4, SPG7, CR1
